Source: Rummagene, which extracts columns of genes from supplementary tables. Genes are given as human symbols even where the study used another organism, and not in the table's order.

Genes (1298): A1BG, A2ML1, A4GALT, ABO, ACAA1, ACADVL, ACAN, ACAP2, ACE, ACOT13, ACP1, ACP5, ACP6, ACTN1, ACVRL1, ACY1, ACYP2, ADA2, ADAM22, ADAM23, ADAMTS13, ADAMTS5, ADAMTSL1, ADAMTSL2, ADGRE2, ADGRF5, ADGRG1, ADH1A, ADH1C, ADH5, ADH6, ADH7, ADIPOQ, ADK, ADM, ADPRS, ADSS1, AFM, AGER, AGFG1, AGO3, AGRN, AGRP, AGT, AHCYL1, AHSG, AIF1, AIF1L, AK1, AK2, AKR1A1, AKR1B1, AKR1C3, AKR1C4, AKR1D1, AKR7A2, AKR7A3, AKT1, ALAD, ALCAM, ALDH3A1, ALDOC, ALPG, ALPP, AMBP, AMIGO2, AMPD2, AMY1A, AMY2A, AMY2B, ANG, ANGPT2, ANGPTL1, ANGPTL3, ANGPTL4, ANPEP, ANTXR2, ANXA1, ANXA11, ANXA2, ANXA4, ANXA5, ANXA7, AOC1, AP1G2, AP2A2, APCS, APEX1, APLP2, APMAP, APOA4, APOA5, APOBEC3G, APOC1, APOC3, APOE, APOH, APOL1, APOL3, APOM, APP, APRT, ARF4, ARFIP1, ARHGAP1, ARHGAP25, ARHGAP45, ARHGEF25, ARL3, ARRB1, ARSK, ART3, ART4, ASAH2, ASF1A, ASGR1, ASIP, ASL, ASPH, ASPN, ATF6B, ATP1B2, ATRN, ATXN3, AZGP1, B3GAT3, B3GNT2, B3GNT8, B4GALT1, B4GALT2, B4GALT6, B4GALT7, BCAM, BCAN, BCAT2, BCHE, BDH2, BLVRA, BLVRB, BMP1, BMPER, BOC, BOLA1, BPGM, BPI, BPIFB1, BPNT1, BPNT2, BST1, BTD, BTN3A3, C11orf68, C1QC, C1QL1, C1QTNF3, C1QTNF5, C1QTNF9, C1R, C1RL, C1S, C1orf56, C2, C3, C4BPA, C5, C6, C7, C8G, C9, CA1, CA10, CA13, CA3, CA6, CACNA2D3, CACYBP, CADM1, CADM2, CALCB, CALCOCO2, CAMP, CAPG, CAPN2, CASP3, CAT, CBL, CBLN1, CBLN4, CBR1, CBR3, CCDC126, CCDC134, CCDC50, CCL14, CCL15, CCL16, CCL17, CCL18, CCL22, CCL23, CCL25, CCL3, CCL5, CCL7, CCL8, CCN4, CCN5, CCT5, CD109, CD14, CD177, CD200, CD200R1, CD209, CD248, CD274, CD300A, CD300C, CD33, CD36, CD46, CD48, CD55, CD58, CD59, CD5L, CD68, CD86, CD8A, CDCP1, CDH17, CDHR5, CDNF, CDON, CEL, CEMIP2, CES1, CFB, CFD, CFH, CFHR1, CFHR2, CFHR4, CFHR5, CFI, CHAD, CHGA, CHI3L1, CHIT1, CHKB, CHL1, CHMP2B, CHMP3, CHRDL2, CHST11, CHST12, CHST4, CHST9, CLEC11A, CLEC12A, CLEC1B, CLEC3B, CLEC4C, CLEC4G, CLIC4, CLIC5, CLINT1, CLMP, CLPS, CLSTN1, CLSTN2, CMPK1, CNDP1, CNP, CNRIP1, CNTFR, CNTN1, CNTN2, CNTN4, CNTN5, CNTNAP2, COCH, COL11A2, COL15A1, COL18A1, COL2A1, COL6A1, COL6A2, COL6A3, COL9A1, COLEC11, COLEC12, COMP, COQ8B, CP, CPA4, CPB1, CPB2, CPM, CPN2, CPNE1, CPOX, CPQ, CPXM1, CR1, CR2, CRABP2, CREB3L4, CREG1, CRELD1, CRHBP, CRISP2, CRISPLD2, CRK, CRKL, CRLF1, CROT, CRP, CRTAC1, CRTAM, CRYZ, CSF1R, CSF2RB, CSK, CST1, CST2, CST3, CST4, CST5, CST7, CTRB1, CTRB2, CTSB, CTSE, CTSF, CTSH, CTSO, CTSS, CTSV, CTSZ, CX3CL1, CXCL1, CXCL10, CXCL11, CXCL12, CXCL16, CXCL2, CXCL6, CYB5D2, CYB5R2, DAPP1, DARS1, DARS2, DBI, DCLK1, DCTD, DDAH1, DDOST, DDX19A, DDX19B, DECR1, DEFB1, DKK1, DKK3, DLK1, DLK2, DLL1, DLL4, DMKN, DNAJA4, DNAJB11, DNAJB4, DNAJC10, DNER, DOK2, DPEP1, DPEP2, DPP7, DPT, DSC2, DSCAM, DSG2, DTD1, DTD2, DTYMK, DUSP28, DUT, DYNLL2, EBI3, ECH1, ECI1, ECI2, ECM1, EDAR, EDDM3A, EDIL3, EFEMP1, EFNA4, EFNA5, EFNB2, EGF, EGFR, EIF4B, ELANE, EMILIN3, ENG, ENGASE, ENO2, ENO3, ENPEP, ENPP5, ENPP6, ENPP7, ENTPD1, ENTPD5, ENTPD6, EPHA1, EPHA10, EPHA2, EPHA4, EPHA5, EPHB1, EPHB2, EPHB4, EPHB6, ERAP1, ERAP2, ERBB3, ERLEC1, ERO1A, ESAM, ESD, ESM1, EVL, F10, F11, F13B, F2, F5, F7, FABP1, FABP2, FAF2, FAH, FAHD1, FAIM, FAM151A, FAM171B, FAM177A1, FAM20A, FAM20B, FAM3B, FAM3D, FAS, FASN, FBLN1, FBLN5, FCER2, FCGR2A, FCGR2B, FCGR3A, FCGR3B, FCMR, FCN1, FCN2, FCN3, FCRL1, FCRL3, FCRL4, FCRL6, FCRLB, FER, FETUB, FGF2, FGF7, FGFBP3, FGFR1, FGFR3, FGG, FGL1, FH, FHIT, FJX1, FKBP1B, FKBP4, FKBP7, FLII, FLRT2, FLRT3, FMOD, FN1, FOLR2, FOLR3, FREM2, FRZB, FST, FSTL1, FUT3, FUT5, FUT8, GAA, GABARAPL2, GALNT13, GALNT16, GAS1, GAS6, GBP1, GBP2, GC, GCA, GCLM, GDF15, GDI2, GFRA1, GFRA2, GFRAL, GGH, GHR, GKN2, GLCE, GLIPR2, GLRX, GLRX2, GLTPD2, GLUL, GM2A, GMFG, GMPR, GMPR2, GNLY, GNPNAT1, GNPTG, GNRH2, GOLM1, GP1BA, GP6, GPC1, GPC5, GPD1, GPNMB, GPT, GPX7, GRAMD1C, GREM1, GREM2, GRHPR, GRN, GSN, GSR, GSS, GSTA1, GSTM1, GSTM3, GSTM4, GSTO1, GSTP1, GSTZ1, GUCA2B, GUK1, GUSB, GXYLT1, GZMK, H6PD, HADH, HAGH, HAPLN1, HARS1, HAVCR1, HAVCR2, HBZ, HDGF, HDHD2, HEBP1, HEXB, HEXIM1, HGFAC, HHIP, HIBCH, HINT1, HK3, HLA-DQA2, HMBS, HNRNPAB, HP, HPGDS, HRG, HS3ST3A1, HS3ST3B1, HS6ST1, HS6ST3, HSP90B1, HSPA13, HSPA1A, HSPB1, HSPG2, HTATIP2, HTN3, HTRA1, HYAL1, IBSP, ICAM1, ICAM5, ICOSLG, ID1, IDH1, IDI2, IDUA, IFNAR1, IFNLR1, IGDCC4, IGF1R, IGF2R, IGFBP2, IGFBP3, IGFBP6, IGFBP7, IGFLR1, IGLL1, IGLON5, IGSF3, IGSF8, IHH, IL10RB, IL11RA, IL12B, IL15RA, IL16, IL17B, IL17RA, IL17RD, IL18BP, IL18R1, IL1R1, IL1R2, IL1RAP, IL1RN, IL20RA, IL22RA2, IL23R, IL27RA, IL2RA, IL2RB, IL33R, IL36R, IL5RA, IL6R, IL6ST, IL7R, IMPA1, INHBA, INHBB, INHBC, INPP5B, IRAG1, IRF3, ISG15, ISLR2, ITIH1, ITIH2, ITIH3, ITIH4, ITIH5, ITLN1, ITPA, JAG1, JAM3, KDR, KIAA1549L, KIFBP, KIR2DL3, KIR2DL4, KIRREL2, KL, KLB, KLK10, KLK11, KLK13, KLK14, KLK15, KLK7, KLK8, KLKB1, KNG1, KPNA6, KREMEN1, KRT1, KYNU, LAG3, LAMC2, LANCL1, LAP3, LARGE1, LAYN, LBP, LCT, LDHA, LDLRAP1, LECT2, LEFTY2, LEPR, LGALS3, LGALS3BP, LGALS4, LGALS7, LGALS9, LGALSL, LGMN, LGR5, LIFR, LILRA2, LILRA4, LILRA5, LILRA6, LILRB1, LILRB2, LILRB3, LILRB5, LINGO1, LIPN, LMAN2, LMAN2L, LONP1, LRIG1, LRIG3, LRP11, LRP4, LRP8, LRPAP1, LRRC15, LRRC32, LRRC4C, LSAMP, LTA4H, LTBP4, LUM, LY75, LY9, LYN, LYPD3, LYVE1, MAN1A2, MAN1C1, MAN2B2, MANBA, MANEA, MANF, MANSC1, MANSC4, MAP3K3, MAPK12, MAPK3, MAPK9, MAPKAPK2, MAPRE1, MATN2, MATN3, MATN4, MAX, MBL2, MCL1, MDGA1, MDGA2, MESD, MET, METTL24, MFAP2, MFAP4, MFGE8, MFNG, MGAT4B, MGP, MIA, MICA, MICB, MIF, MINPP1, MLN, MMP1, MMP10, MMP12, MMP13, MMP19, MMP2, MMP7, MMP8, MMP9, MPO, MRC1, MRC2, MSMB, MSR1, MST1, MTAP, MTHFD1, MTHFS, MTHFSD, MTIF3, MUC16, MX1, MXRA7, MXRA8, MYO6, MYOC, NAAA, NADK, NAGK, NAGLU, NAGPA, NANS, NAP1L4, NAPA, NAPG, NAXE, NCAM1, NCAM2, NCAN, NCF1, NCK2, NCR1, NCR3, NDST1, NECTIN2, NEGR1, NEK7, NELL1, NEO1, NETO1, NFASC, NID1, NID2, NISCH, NLGN1, NLGN2, NME2, NME4, NMRAL1, NMT2, NOG, NOTCH1, NOTCH3, NOTUM, NPNT, NPPB, NPTX1, NPTX2, NPTXR, NPW, NQO1, NQO2, NRP1, NRP2, NSFL1C, NT5C, NT5C3A, NT5E, NTF3, NTM, NTN1, NTN4, NTNG1, NTRK2, NTRK3, NUCB1, NUDT12, NUDT2, NUDT5, NUDT9, OAF, OBP2B, OGN, OLFM1, OLFM2, OVCA2, OXT, P4HB, PAK4, PAM, PAPPA, PARK7, PCDH10, PCDH9, PCK1, PCOLCE, PCOLCE2, PCSK1, PCSK7, PCSK9, PCYOX1, PDCD1LG2, PDCD5, PDCD6, PDCD6IP, PDE5A, PDGFD, PDGFRB, PDGFRL, PDHX, PDIA5, PDLIM1, PDXK, PEAR1, PEBP1, PENK, PEX14, PF4, PF4V1, PFKM, PGAM2, PGD, PGLS, PGLYRP1, PGLYRP2, PGLYRP3, PGP, PHPT1, PIANP, PIGR, PILRA, PIN1, PIP, PKDCC, PKM, PLA2G2A, PLA2R1, PLAT, PLAU, PLAUR, PLCB1, PLCG1, PLCG2, PLD3, PLEK, PLEKHA1, PLG, PLTP, PLXNA1, PLXNA4, PLXNB2, PLXNC1, PLXND1, PMEL, PMM2, PNKP, PNLIPRP1, PNLIPRP2, PNP, POFUT1, POFUT3, POGLUT1, POGLUT3, POMGNT2, POR, POSTN, PPCS, PPIC, PPID, PPIE, PPIF, PPIH, PPIL1, PPM1A, PPT1, PRCP, PRDX1, PRDX3, PRDX6, PREP, PRKCA, PRKCB, PRKCSH, PROC, PROK2, PROS1, PRSS1, PRSS2, PRSS22, PRSS27, PRSS57, PRSS8, PRTN3, PRXL2A, PSAPL1, PSAT1, PSG1, PSG3, PSG4, PSG5, PSG7, PSG9, PSMB1, PSMB4, PSMD9, PSME2, PTGDS, PTGFRN, PTGR1, PTGR3, PTK7, PTN, PTPRJ, PTPRS, PTPRU, PXDN, PYGL, PYY, PZP, QDPR, QPCT, QPCTL, QSOX2, RAB21, RAB2A, RAB6B, RARRES1, RARRES2, RBM17, RBP1, RBP5, RBP7, RCN3, RDX, RECQL, REG1A, REG1B, REG3A, REG3G, REG4, RELT, REN, RET, RETN, RGMA, RGMB, RGS10, RHOC, RIDA, RIPK2, RMDN1, RNASE1, RNASE2, RNASE3, RNASE4, RNASE6, RNASET2, RNPEP, ROBO1, ROR1, ROR2, RSPO1, RSPO2, RSPO3, RSPO4, RTN4R, RTP4, S100A12, S100A16, S100A2, S100A4, S100A6, S100A7, SAA1, SAA2, SAA4, SAR1A, SARS2, SAT2, SBDS, SCARA5, SCARF1, SCARF2, SCG3, SCGB3A1, SCO2, SCUBE1, SECTM1, SELENOM, SELENOW, SELL, SELP, SELPLG, SEMA3C, SEMA3E, SEMA3G, SEMA4A, SEMA4D, SEMA5A, SEMA6A, SEMA6B, SEMA7A, SERPINA1, SERPINA10, SERPINA11, SERPINA12, SERPINA3, SERPINA4, SERPINA5, SERPINA9, SERPINB1, SERPINB13, SERPINB8, SERPIND1, SERPINE1, SERPINE2, SERPINF1, SERPINF2, SERPING1, SERPINH1, SEZ6L, SFRP1, SFRP4, SFTPB, SFTPD, SH3BGRL2, SH3BGRL3, SH3GLB2, SHANK3, SHBG, SHC1, SHH, SHMT1, SIGLEC12, SIGLEC14, SIGLEC15, SIGLEC5, SIGLEC6, SIGLEC7, SIGLEC9, SIRPA, SIRPB1, SIRPG, SLAMF6, SLAMF7, SLIT2, SLITRK3, SLITRK5, SLITRK6, SLPI, SMAP1, SMOC1, SMOC2, SMPD1, SMPDL3A, SNUPN, SNX8, SOD3, SORD, SPARC, SPARCL1, SPATA20, SPHK1, SPINK1, SPINK2, SPINK4, SPINK6, SPINK7, SPINT1, SPINT2, SPINT3, SPOCK2, SPOCK3, SPON1, SPON2, SPSB1, SRA1, SRGN, SRL, ST13, ST3GAL1, ST3GAL6, ST6GALNAC2, ST6GALNAC6, ST8SIA6, STAMBP, STARD5, STAT3, STX18, STX7, STX8, SVEP1, SWAP70, TAC1, TAFA5, TAGLN2, TALDO1, TAPBP, TAPBPL, TARS1, TAX1BP3, TBC1D5, TBCB, TBCE, TBL2, TCL1A, TCN1, TCN2, TEK, TEPSIN, TESC, TFF1, TFF2, TGFBI, TGFBR3, THBS2, THBS4, THG1L, THSD1, TIE1, TIMP3, TIMP4, TINAGL1, TIRAP, TLL1, TLR1, TLR3, TMED2, TMEFF1, TMEM132A, TMEM132B, TMEM132C, TMEM132D, TMEM190, TNC, TNFAIP6, TNFAIP8, TNFRSF10D, TNFRSF11B, TNFRSF17, TNFRSF1A, TNFRSF1B, TNFRSF21, TNFSF12, TNFSF13B, TNFSF14, TNFSF15, TNFSF8, TNR, TNXB, TP53I3, TPI1, TPP1, TPSAB1, TPSB2, TPST1, TPST2, TPT1, TRABD2A, TREM1, TREM2, TREML2, TRIL, TRIM3, TRIP10, TSTD1, TXNDC12, TXNDC15, TXNDC5, TXNL4B, TYMP, TYRO3, UBASH3B, UBE2K, UBLCP1, UCMA, UGDH, UGT1A1, UGT1A6, UNC5B, UNC5C, UNC5D, UPP1, UROD, USP15, UST, UXS1, VASN, VAV1, VEGFA, VEGFC, VIT, VNN2, VOPP1, VPS4A, VSIR, VTA1, VTI1B, VWA1, VWA2, VWC2, WARS1, WFDC1, WFDC2, WFIKKN2, XCL2, XPNPEP1, XXYLT1, YWHAB, YWHAZ, ZFAND1
Column: WJO2-9999-0-s001.xlsx-S6-PWAS_of_NP; WJO2-9999-0-s001.xlsx-S7-PWAS_of_CRS

Genes (21): CYP2C8, CYP3A4, CYP3A5, FCGR3A, IL13, IL17A, IL2, IL22, IL2RB, IL33, IL4, IL4R, IL5, IL5RA, IL6, IL7, IL7R, MXRA8, POR, TNFSF11, TSLP
Column: WJO2-9999-0-s001.xlsx-S10-String_of_Drug_Interactions; WJO2-9999-0-s001.xlsx-S10-Unnamed_1

Paper: PMC13398891 (part 2 of 2)
